Paper: PMC11988688
Gene lists read by software from the paper's tables and supplementary files (Rummagene). Names were converted to human gene symbols, whatever the organism studied; row order is not kept.

Column: NIHMS2060984-supplement-10.xlsx-786-O_and_A-498_HLA_allelotype-Cell_line
Genes (10): HLA-A HLA-B HLA-C HLA-DPA1 HLA-DPB1 HLA-DQA1 HLA-DQB1 HLA-DRB1 HLA-DRB3 HLA-DRB5
